Source: Rummagene, which extracts columns of genes from supplementary tables. Genes are given as human symbols even where the study used another organism, and not in the table's order.

Genes (5): F5 F2 ATP5PF F7 F3
Column: fpubh-10-931225.nxml--Unnamed_0
Caption: - acceptable to high Cronbach's alpha (2, 56) and the model correlations (57), (see **Table 2**)  CFA - Correlations between the factorsF1F2F3F4F5F6F7

Paper: PMC9868720
